Paper: PMC5034887
Gene lists read by software from the paper's tables and supplementary files (Rummagene). Names were converted to human gene symbols, whatever the organism studied; row order is not kept.

Column: srep32382.nxml--Protein
Caption: Levels of KRT7 were similar (p = 0.85) in samples examined from both groups (**Table 2**)  The Relative Fluorescence Unit (RFU) values for studied biomarkersControlRFU Median(IQR)LGALS13LGALS14PAPPAPGFAFPFLT1ENGKRT7
Genes (8): LGALS14 AFP KRT7 PAPPA LGALS13 PGF FLT1 ENG
